Paper: PMC8660849 (part 2 of 2)
Gene lists read by software from the paper's tables and supplementary files (Rummagene). Names were converted to human gene symbols, whatever the organism studied; row order is not kept.

Column: 41598_2021_3027_MOESM13_ESM.xlsx-Up_GS_excl-Supplementary_Table_2_Differentially_expressed_genes_in_STAD_subtypes
Caption: are shown in Fig. 3a and the lists of genes are in Supplementary Table **S2**  Supplementary Table S2
Genes (417): A2M ABCA1 ABCB4 ACSL4 ADAM19 ADAMTS10 ADAMTS16 ADCY4 ADCY7 ADD2 ADGRA2 ADPRH AEBP1 AFAP1L1 AFF2 ALDH1A3 ALDH1B1 ALDH1L2 ALPK2 ALPL ANKRD50 ANKRD55 ANTXR1 ANXA2R ANXA5 APBA2 ARHGAP22 ARHGAP25 ARHGAP30 ARHGAP45 ARHGDIB ARHGEF15 ARID5B ARSB ARSI ATM ATP10A ATP8B4 BACH2 BCL6B BEND6 BHLHE22 BHLHE41 BICC1 BPI BTBD18 C1QTNF1 C1R C1RL C1S C5AR1 C5AR2 C6orf163 CALCRL CARD8 CBLN4 CCDC136 CCDC8 CCDC88A CCIN CCL22 CCN2 CCR4 CD200 CD22 CD248 CD28 CD300LB CD33 CD37 CD93 CDC42EP3 CDH5 CEP290 CERCAM CFH CHI3L2 CHRDL2 CHST11 CLEC11A CLEC17A CMTM3 CNR2 CNTNAP1 COL14A1 COL15A1 COL16A1 COL4A2 COL4A3 COL6A6 CR1 CR2 CRB2 CSDC2 CSF3R CSGALNACT1 CSGALNACT2 CTSK CUBN CX3CR1 CXCR4 DAB2 DAZL DCX DDHD1 DEPP1 DGKI DHH DIO2 DIPK2B DISC1 DOCK11 DOCK2 DOCK8 DOK3 DPYSL2 DPYSL4 DRC11 DSE DTX1 DUSP10 DYNLT5 EBF1 EBF2 ECM2 EDNRA EFEMP1 ELK3 ELMO1 ELN ENG ENTPD1 EPHA3 ERG F2RL3 FADS3 FAM124B FAM151B FAM167B FAM20C FAM216B FAM78B FBN1 FCAR FCRL1 FGR FILIP1L FKBP14 FLI1 FLRT2 FLT4 FMNL1 FN1 FSTL1 FZD1 GALNT18 GALNTL6 GAPT GASK1A GFAP GGT5 GJA4 GJA5 GLI1 GLI2 GLIS2 GNA14 GPR137B GPR21 GPR34 GPR63 GPR68 GRAP GRAPL GREM1 GRK3 GXYLT2 HAS2 HEG1 HGF HHIPL1 HIC1 HIVEP3 HLX HMCN1 HSPA12B HSPG2 HTR2A HTRA3 IFI16 IGDCC4 IGF1 IGFBP4 IGFBP7 IGSF21 IL1R1 IL31RA IL3RA INPP5D ISLR ISLR2 ITGA10 ITGA5 ITGAV ITGB1 ITGB3 JCAD KCND1 KCND2 KCNG2 KCTD12 KIAA1755 KIRREL1 KLF17 KLRG1 KMO L3HYPDH L3MBTL3 LACC1 LAT2 LHFPL2 LHFPL6 LHX6 LILRA1 LILRA4 LINGO3 LMCD1 LOXL1 LPXN LRRC37A LRRC55 LRRC8C LRRK1 LSAMP LTB LY86 MACF1 MAGEL2 MAMLD1 MAP3K7CL MEIS3 MEOX2 MMP19 MMP2 MMRN2 MPEG1 MRC2 MSN MXRA8 MYBL1 MYH10 MYH9 MYO1G MYO5A MYOZ3 NAV1 NAV3 NBPF9 NCKAP5L NES NGFR NIBAN3 NLRP3 NNMT NOD1 NOG NOTCH3 NOVA2 NPHS1 NREP NRIP2 NRK NTM NTN3 NTNG2 NXPE2 ORAI2 P2RX5 P2RY8 PAG1 PALM2AKAP2 PAPLN PAPPA PARP15 PAX5 PCDH18 PCDHGA12 PCOLCE PDE4B PEAK1 PEAK3 PEAR1 PECAM1 PHLDB1 PIEZO2 PIK3CD PLBD2 PLD4 PLVAP PLXDC2 PLXNA4 POU2F2 PPFIA2 PREX2 PRG4 PRICKLE1 PRR16 PRSS35 PTCH1 PTCH2 PTGIR PTPN7 PTPRB RAB31 RASA3 RASAL3 RASGRF2 RASL10A RASSF2 RBMS2 RFTN1 RHD RIPOR2 RNASE6 RNF175 ROBO1 ROBO4 RUBCNL RUNX3 S1PR2 SCARF2 SCN4A SCUBE3 SELL SELP SEMA5A SEMA6B SEPTIN4 SERPINA9 SERPINF1 SFRP2 SGIP1 SH2D3C SH3PXD2B SH3RF3 SHANK1 SHANK3 SHISAL2A SHROOM4 SIGLEC14 SIPA1 SLC25A53 SLCO1C1 SNAI2 SNED1 SORCS2 SOX8 SPATA9 SPOCK2 SRPX2 SSH2 STAB1 STING1 STK10 SWAP70 TBC1D2B TCF4 TEK TENM4 TFPI2 TGFB3 TGFBI TGFBR1 THBS1 THBS3 THBS4 THSD1 THSD7A THSD7B TIE1 TLR10 TLR4 TLR6 TMC8 TMEM119 TMEM158 TMEM233 TMEM255B TNC TNFRSF13C TNFSF8 TNN TRAF1 TRAM2 TRIO TRPV2 TSHZ2 TSPAN9 TTC16 TUBA3D TVP23A TXK VAV1 VEGFC VGLL3 VWF WAS WDFY4 WDR86 WIPF1 WNT2B WNT5A ZEB2 ZFHX4 ZNF366 ZNF521 ZNF831

Column: 41598_2021_3027_MOESM13_ESM.xlsx-Up_MSI_excl-Supplementary_Table_2_Differentially_expressed_genes_in_STAD_subtypes
Caption: are shown in Fig. 3a and the lists of genes are in Supplementary Table **S2**  Supplementary Table S2
Genes (284): ABCA2 ABHD10 ACBD5 ACRBP ADORA2B AFG2A AHCYL2 AHSA1 ALDH18A1 ANKRD28 ANXA2 AOC2 AP1AR AP4B1 ARHGEF16 ASPH ATP10B ATP1B1 ATP2C2 ATP8A1 ATP8B1 BCCIP BTG3 C12orf60 CARD10 CARNMT1 CASP1 CATSPER3 CCDC112 CCDC51 CCDC68 CCDC88C CCSER1 CD2AP CDC42EP1 CDC42SE2 CDCP1 CDK5RAP3 CHAC2 CHUK CLDN7 CMTM4 CNNM4 CNOT10 CNOT6 COL9A2 COQ2 CRACR2B CTBP2 CTH CXCL2 DBNDD1 DCTPP1 DFFB DHODH DHRS4L2 DIS3 DLG3 DUSP4 E2F2 EAF1 EBNA1BP2 EBPL EFNA3 EFNB1 EIF1AX EIF4A3 EIF5A EIF5AL1 ENO1 ENY2 EPPK1 ERI2 ERLIN2 FBXO16 FBXO39 FBXO6 FKBP4 FLNB FXN GALNT7 GALNT9 GEMIN4 GGACT GLE1 GPHN GPI GPRIN3 GRSF1 GSKIP GTF2A2 GTPBP3 HAUS2 HDHD5 HPSE HSD17B1 HSPA5 IBTK IFNGR1 IL20RA IL7 IMPA1 INTS10 IRF7 KARS1 KCNK1 KCNN4 KCNRG KDELR3 KHDRBS3 KLF16 KLHDC4 KLK1 KRR1 KRTCAP3 L2HGDH LANCL1 LDHA LEO1 LILRA3 LONP1 LRRC8E MACIR MAP3K8 MARCHF3 MCM9 MCMBP MCU MECOM MESP1 METRN MIB2 MISO1 MMACHC MOCOS MRPL15 MRPL17 MRPS2 MRPS30 MRRF MST1R MTFP1 MTHFD2L MTUS1 MYO1E NAA10 NAB1 NARS1 NAT1 NCLN NME1-NME2 NUDCD2 NUDT19 NUDT6 OPLAH OTUD4 OXSM PABPC3 PAGE1 PAWR PCDHB16 PCDHB9 PCSK4 PDIK1L PDXK PDZK1IP1 PES1 PFKP PGGT1B PGK1 PLEK2 PLEKHH1 PLK2 PNMA6A PNPO POF1B POFUT3 POLR2H POLR3D POLRMT POSTN PPID PPIP5K2 PPM1J PPP3CA PREP PRG2 PRICKLE3 PRMT5 PRRC1 PSMA5 PTGES2 PTP4A2 PTPRK RAB11FIP1 RABGGTB RAP1GAP2 RBAK RIN1 RIN2 RNF138 RNF145 RPL17 RPS18 RPUSD1 RSPH1 S100A4 S100A6 SBNO1 SERINC4 SERPINB5 SFI1 SFXN1 SH2D4A SH3BP2 SHQ1 SHROOM3 SIAE SIGMAR1 SLC16A1 SLC17A5 SLC18B1 SLC1A3 SLC25A40 SLC27A2 SLC27A5 SLC35A1 SLC39A14 SLC45A4 SLC52A3 SLC9B2 SMC5 SMNDC1 SORD SPR SPTBN1 SREBF1 STT3B SUPV3L1 SYNCRIP SYNGR3 TFAP2A THUMPD2 THUMPD3 TIMM17A TLN2 TMEM164 TMEM167A TMEM52 TMPRSS3 TNFRSF10D TP73 TPD52 TPMT TRABD TRIM2 TRIQK TRMT11 TRMU TRUB1 TSR1 TTI2 TTLL6 UBXN2B UBXN8 UNG USP24 USP45 VDAC3 WDR74 WWC1 XPO6 XPO7 XYLB YARS1 YRDC ZCCHC7 ZFP62 ZNF283 ZNF354A ZNF432 ZNF578 ZNF721 ZNG1A

Column: 41598_2021_3027_MOESM13_ESM.xlsx-Down_CIN_excl-Supplementary_Table_2_Differentially_expressed_genes_in_STAD_subtypes
Caption: are shown in Fig. 3a and the lists of genes are in Supplementary Table **S2**  Supplementary Table S2
Genes (196): ABCD4 ABI3 ABRAXAS1 ACSF3 ACTB ADA2 ADH1C ADH5 ADH6 ADPRM ANKHD1-EIF4EBP3 ANKRD22 ANO6 APC APC2 APOL3 AQP1 ARF6 ARHGAP25 ARHGAP30 ARHGAP9 ARL6IP5 ATP10D B2M BIN2 BMAL1 BMX BTF3 BTLA C19orf38 C21orf91 C4orf36 CAPNS1 CCDC25 CCDC32 CCL5 CCR2 CD101 CD209 CD244 CD247 CD3D CD3E CD69 CD82 CD8A CDC37L1 CHIC2 CLPP COPS4 CORO1C CRYBB1 CSF1R CTSW CXCL13 CXCR6 CYLD CYTH4 DDX60 DEF6 DMXL1 DOK2 DPEP2 DPYD EHD1 EIF4B EVI2A FAM114A2 FBXO7 FCGBP FCGR2B FCGR2C FCRL6 FEM1C FERMT3 FLII FOXJ2 FRG1 GBP2 GM2A GNGT2 GRAP2 GSTM4 GZMA HCLS1 HERC3 HERC6 HINT1 HLA-DQB2 HMGN5 HPF1 HS3ST3B1 HSCB HSPA4L IGFLR1 IKZF1 IL15 IL17REL KAT5 KDM4B KIF13A KLRK1 LAG3 LIAS LTA MAFB MAP2K4 MAP2K5 MATK MAX MBLAC2 MED31 METTL25 MOB3B MUL1 NCF1 NDUFAF1 NDUFAF2 NEK1 NKG7 OPTN PAM PDE4D PELO PFN1 PHF23 PIGY PLA2G3 PLCL2 PLEKHO2 PPP3CC PRF1 PXK R3HCC1 RAB18 RACK1 RANBP3 RASAL3 RFESD RGL4 RGS10 RHOG RNASEK RPL10A RPL11 RPL34 RPL36 RPL9 RPS23 RPS27L RPS3A RPS8 RPS9 SELPLG SERPINB8 SERPING1 SH2D1B SH3RF2 SKP1 SLA2 SLAMF6 SLC25A28 SLC25A46 SLC28A2 SLC66A2 SLK SMN1 SNX20 SPIB SPN SRGN STS STX11 TANC1 TCF25 TET2 TICAM2 TMEM140 TMTC2 TRAF3IP3 TRIM22 TRIM69 TSPAN12 TXNL1 UBA52 UBA7 UBE2G1 USP25 WAS WDR1 WIPF1 XCL2 YBEY ZDHHC18 ZFYVE28 ZYX

Column: 41598_2021_3027_MOESM13_ESM.xlsx-Down_EBV_excl-Supplementary_Table_2_Differentially_expressed_genes_in_STAD_subtypes
Caption: are shown in Fig. 3a and the lists of genes are in Supplementary Table **S2**  Supplementary Table S2
Genes (740): ABCA3 ABCD1 ABLIM2 ABTB1 ACAA2 ACHE ACRBP ACSS1 ACTRT3 ACVR2A ADAMTS17 ADAMTS19 ADAMTSL5 ADGRA1 ADGRB2 ADGRG3 ADIPOR2 ADM ADM2 ADRA2B ADRA2C ADSS1 AFG3L2 AGPAT4 AK7 AKR1C4 AKR1E2 AKR7L ALAS2 ALDH3B1 ALDH8A1 ALS2CL AMBP AMN1 ANKAR ANKRD12 ANKRD16 ANKRD46 ANXA11 APOM APOOL AQP12A AQP12B ARHGEF10L ARL4A ARMCX3 ARMH4 ART5 ARTN ARVCF ARX ASB13 ATAD3C ATE1 ATG2B ATOH1 ATP1A3 ATP6V0E1 ATP6V1B1 ATP6V1C2 ATXN3 AZI2 B3GALNT1 B4GALNT1 BAG1 BAHCC1 BBIP1 BBS5 BCKDHB BCL2L13 BEGAIN BEND6 BEND7 BEX5 BMP8B BRINP3 BRSK2 BTBD7 BTBD9 C1QTNF1 C1orf216 C2CD4B C7orf57 CA9 CABP1 CACNA1A CACNA2D4 CADPS CALCA CALN1 CAMK2N1 CAMKK1 CAMKV CAPN7 CARD14 CARNS1 CASKIN1 CATSPER3 CATSPERZ CAV2 CAVIN3 CBARP CBLN1 CCDC122 CCL23 CCND2 CCSER1 CD9 CDADC1 CDCA7L CDH17 CDK14 CDK2AP2 CDKL1 CDPF1 CDX1 CDX2 CEL CELF5 CES4A CFAP46 CFAP92 CFDP1 CGA CGREF1 CHST6 CIB1 CIMIP2C CISD1 CITED1 CLC CLDN3 CLIC5 CLRN3 CMBL CMTM2 COBL COL13A1 COL20A1 COL6A1 COQ8A CPLANE1 CRACR2A CRIP3 CRY1 CTXN1 CUTA CXCR1 CYP2E1 CYP2R1 DACH1 DACT2 DAZAP2 DCBLD2 DCTN6 DDHD2 DDIT4L DGKE DGKQ DHX32 DISP2 DLK1 DLST DMRT2 DMRT3 DMRTA2 DNAAF11 DNAH7 DNAH9 DNAJA4 DNHD1 DNM2 DQX1 DSG4 DTD1 DUOX2 DUOXA2 DUSP23 DUSP9 DYM DYNC1LI2 EAPP EFNA2 EGFL7 ELF5 ELL3 ELOVL5 EMC10 ENDOD1 ENO2 EPHA8 EREG ERGIC1 ESD ESYT1 ESYT3 ETV1 F12 F7 F8A1 FAIM FAM131C FAM167A FAM78B FAM86B1 FAM8A1 FANK1 FBXL16 FBXO2 FBXO24 FBXO25 FBXO44 FCAMR FER1L6 FFAR2 FGD4 FGF11 FKBP7 FN3K FOLR1 FOSL1 FOXD1 FOXL2 FOXO3 FOXO3B FOXP1 FREM1 FTCD FUOM FUT3 FYB2 FYTTD1 FZD1 G0S2 GABPB2 GABRB3 GAL GALNT11 GALNT14 GALNT8 GALNTL6 GAN GBE1 GCNT3 GGACT GMPR2 GNA14 GNB3 GOLGA6L10 GOLM1 GPC1 GPR63 GPRIN1 GPS2 GPSM1 GRAMD1B GRAMD2A GRAMD4 GRID2IP GRIP2 GRM6 GSTT2 GUCY2C GULP1 H2AB1 HACE1 HBA1 HDHD2 HEATR4 HECTD3 HEMK1 HEPACAM2 HEPH HES5 HINT3 HMGCS2 HMX3 HOXA6 HOXA7 HOXA9 HOXB3 HOXB5 HOXB8 HOXD13 HPCA HPS1 HSD17B1 HSD17B12 HSD17B13 HTR1D HTRA2 HYAL1 HYCC1 HYCC2 HYLS1 IDH2 IGFALS IL36R ILDR2 INCA1 INF2 INHA INPP5F INPP5K INSYN2A INTU IRAK1BP1 IRS2 IRS4 ISCA1 ISM1 ISM2 ITGA5 JMJD6 KANK4 KBTBD11 KBTBD4 KBTBD7 KCNE5 KCNH8 KCNJ12 KCNJ3 KCNK15 KCNK6 KCNK9 KCNS1 KCP KCTD18 KCTD3 KCTD9 KHDRBS3 KIAA1328 KIAA1586 KIAA2013 KIRREL2 KISS1 KIZ KLF3 KLHL32 KLHL36 KLK1 KLK10 KLK15 KLKB1 KNDC1 KRT7 LAMA1 LAMTOR4 LAPTM4A LCMT2 LCN15 LDLRAD1 LDLRAP1 LGALS4 LHFPL4 LMNA LONRF3 LOXL4 LRATD1 LRP12 LRP4 LRRC34 LRRC73 LRRC8E LRRFIP2 LTK LXN LY6G5C LYPD5 LYRM2 LYSMD1 LZIC LZTFL1 MACROD1 MAF1 MAGED1 MAP4K2 MAP6D1 MAPDA MAPK14 MAPK8IP2 MASP2 MBD1 MBOAT2 MCOLN3 MED7 MEGF10 METRN METTL25B MFAP3L MFSD6 MFSD6L MGAT4A MIB2 MICAL2 MIMS2 MINDY2 MINDY3 MIPOL1 MMP17 MNT MPG MPV17L MRI1 MSI1 MT1H MTMR7 MTNR1A MTX3 MUC12 MUC13 MUC17 MUC2 MUC6 MYLK4 MYO18A MYO1D MYO7B NAGPA NALF2 NANOS3 NAXE NBPF4 NDUFS1 NEBL NEK7 NEK9 NEUROG3 NFATC1 NKD2 NKX2-1 NKX2-5 NKX2-8 NKX3-1 NMB NMNAT3 NMU NOL4 NOS2 NPHP3 NPM2 NPNT NPW NR1I2 NRBP2 NSMCE1 NSMF NTS NUAK2 NWD1 NXPE1 NXPE2 OCA2 OGG1 OPN1SW ORM1 OSBP2 OTUB2 OXCT2 OXER1 OXT P3H3 PACSIN3 PAGE2 PALS1 PAX4 PAX6 PBDC1 PCBD2 PCDHA1 PCDHA11 PCDHA2 PCDHA7 PCDHA8 PCDHB11 PCDHB12 PCDHB3 PCDHB6 PCDHGA9 PCDHGB1 PDCD6IP PDE4A PDHB PF4 PFKL PHETA2 PHF10 PHF13 PI3 PIGZ PITX2 PJVK PKDREJ PLEKHG3 PLEKHG4B PLEKHG5 PLK3 PLOD2 PNLDC1 PNMA6A PNPLA2 PNPLA8 POLK PPARA PPIC PPIE PPIL6 PPM1J PPOX PPP1R1B PPP1R36 PPP1R3E PPP2R5A PPP2R5C PRAC2 PREPL PRIMPOL PRKAB1 PRKRA PRLR PRMT6 PROC PROM2 PRR18 PRRX2 PRSS21 PRTN3 PSD2 PSD3 PSORS1C2 PTGR3 PTGS2 PTPRN2 PWWP2B PYROXD1 RAB11FIP5 RAB36 RAB3B RAB40C RAB5A RAD51C RAG1 RALGAPA1 RAMAC RANBP17 RANGRF RASA3 RASD1 RBL2 RCOR2 REEP3 REG1B RGS14 RHBDL1 RIBC2 RIMKLA RIPOR1 RIPPLY3 RNASEL RNF130 ROBO3 RPRD1A RRAGC RSPH4A RSPO4 RUFY3 RXFP1 RXFP4 S100A13 SACK1E SACS SAMTOR SARM1 SAXO2 SBF2 SCN2A SCRN3 SDR16C5 SDR42E1 SELENOS SEMA4B SERINC2 SETD3 SH2B1 SH2B2 SHD SLC16A10 SLC16A14 SLC16A2 SLC22A15 SLC22A3 SLC25A16 SLC25A21 SLC25A37 SLC26A4 SLC2A13 SLC30A2 SLC34A2 SLC35D3 SLC35E2B SLC35F3 SLC36A4 SLC38A1 SLC38A4 SLC44A4 SLC6A20 SLC6A7 SLITRK6 SLN SMAD4 SNAPC2 SNCAIP SNX19 SOCS6 SOS2 SOX30 SPATA18 SPEF2 SPNS2 SPRYD7 SPTB SPTSSA SSH3 ST6GALNAC4 STMN3 STRN STX19 STXBP5 SUCLA2 SULT1C2 SULT4A1 SUMF1 SVOPL SYBU SYT12 SYT17 SYT3 SYTL4 TAAR1 TAF7 TAFA2 TANC2 TBX3 TCTA TEP1 TEX35 TFF3 TFR2 TH THAP10 THBS3 THEM5 TIMM10B TINAG TLX2 TMEM117 TMEM129 TMEM150A TMEM151A TMEM192 TMEM231 TMEM42 TMEM43 TMEM52 TMEM65 TMIE TMT1B TNFRSF10C TOMM40L TOR1AIP2 TOR4A TP53I13 TP73 TPBG TPCN1 TRAPPC9 TRIM2 TRIM54 TRIM58 TRIM68 TRMT9B TTLL2 TXNRD3 UBE2E1 UBXN10 UGT1A8 ULBP2 UNC93A UNKL USF3 USP12 USP53 UTS2R VNN1 VPS28 VPS37A VPS37D VPS45 VWA2 WASL WFDC2 WIPI1 WNK2 WNK4 WNT10A WNT11 WNT16 WNT7B YBX2 ZBTB42 ZBTB5 ZC2HC1C ZC3H12B ZC3H12C ZKSCAN3 ZMYND11 ZNF248 ZNF280D ZNF350 ZNF416 ZNF436 ZNF480 ZNF487 ZNF502 ZNF514 ZNF524 ZNF530 ZNF550 ZNF605 ZNF641 ZNF718 ZNF737 ZNF771 ZNF772 ZNF773 ZNF778 ZNF839 ZNF84 ZNF91 ZSCAN30

Column: 41598_2021_3027_MOESM13_ESM.xlsx-Down_GS_excl-Supplementary_Table_2_Differentially_expressed_genes_in_STAD_subtypes
Caption: are shown in Fig. 3a and the lists of genes are in Supplementary Table **S2**  Supplementary Table S2
Genes (243): AAMP ABCB6 ABCD3 ABHD12 ABHD3 ACAT2 AGPAT2 ALAS1 ALDOA ALG14 ALKBH3 ANO8 ANXA3 AP1M2 ARF5 ARFIP2 ARHGEF16 ARHGEF35 ASL ATP5F1B ATP5F1C ATP5IF1 ATP5MF ATP5PD ATP6V1G1 AURKAIP1 B3GNT3 BAK1 BCAT2 BSPRY C11orf71 C17orf58 C6orf136 C6orf52 CAMSAP3 CASP3 CC2D1A CCNC CD320 CDC50B CDK18 CENPV CEP70 CFL1 CHMP1A CHPT1 CIAO2B CNKSR1 COA8 CORO2A COX5A COX7A2L COXFA4L3 CRELD2 CYC1 CYP2S1 DCXR DERA DHRS13 DNPH1 EBP ECHS1 EHF EHHADH EMC6 EMC9 ENDOG ENOSF1 EPHA2 ERG28 ESPL1 ESRP2 EXPH5 F2RL1 FAM135A FDPS FGFR3 FITM1 FOXA2 FOXQ1 FUT2 FXYD3 GATA6 GCAT GCHFR GCLM GLO1 GMDS GPR83 HMGCR HSD11B2 HSDL2 ID2 IDH1 IFRD2 IFT43 IL10RB IL22RA1 INSIG1 IRF6 ISCA2 ISOC2 JUP KCNQ1 KCTD14 KDF1 KMT5A LDLR LMAN2 LMNTD2 LPCAT3 LRRC24 LSM3 MACIR MANF MAPKAPK3 MCRIP2 MID1IP1 MMP15 MRPL14 MRPL23 MRPL40 MRPL41 MRPL46 MRPL49 MRPL52 MRPS11 MRPS18A MRPS7 MSMB MTHFS MYC MZT2B NDUFA10 NDUFA5 NDUFA8 NDUFB3 NDUFS6 NFKBIL1 NHSL3 NOXA1 NPAS2 NSDHL ORMDL2 OVOL2 PANK1 PARD6A PEX14 PEX7 PGCKA1 PICK1 PIGS PITHD1 PLEKHA7 PLP2 PLS1 POLR2F PPARG PPCS PPP1CA PRDX1 PRELID2 PRKCZ PRR15 PRSS16 PRSS3 PSMB6 QDPR RAB25 RAB26 RAVER2 RBM47 RLIG1 RPL18 RPP25L RPS10 RPS11 RPS6KB2 SDC1 SDF2L1 SDHA SDHAF4 SEC24C SEMA3B SF3B5 SHH SIM2 SIRT7 SLC16A5 SLC25A10 SLC25A15 SLC31A1 SLC35B1 SLC35D2 SLC39A11 SLIRP SMAGP SMCO4 SMPDL3B SNRNP25 SPCS1 SPHK2 SPIRE2 SRD5A1 SRXN1 SSNA1 STARD10 STK24 STOX1 TAGLN2 TALDO1 TBC1D22B TGFA THAP7 TIGD3 TIMM8B TJP3 TMC4 TMED4 TMEM11 TMEM222 TMEM45B TMEM63B TMPRSS2 TMUB1 TOB1 TRAF4 TRIM15 TXN UBALD2 UBB UBL5 UQCC3 UQCRB UQCRFS1 UQCRH USP46 VPS37B VSIG10 ZDHHC12 ZDHHC13 ZFYVE19 ZNHIT1

Column: 41598_2021_3027_MOESM13_ESM.xlsx-Down_MSI_excl-Supplementary_Table_2_Differentially_expressed_genes_in_STAD_subtypes
Caption: are shown in Fig. 3a and the lists of genes are in Supplementary Table **S2**  Supplementary Table S2
Genes (618): A1CF A2M AAK1 ABCB4 ABI2 ACSS3 ACVRL1 ADD2 ADGRA2 ADGRF4 ADGRV1 ADPRH AGBL3 AIP AK8 AKT2 ALB ALDH1A3 ANKRD24 ANKRD40 ANO2 ANXA9 AP1M1 APH1B APOH ARAF ARHGEF15 ARHGEF18 ARMC9 ARMCX6 ARPC2 ART4 ASPRV1 ATOX1 ATP6V0A4 AZGP1 B3GNT9 BBS10 BCAM BCAS3 BCL11A BEND4 BFSP1 BICDL1 BMF BPIFB1 BRINP2 BSN BTBD18 C2orf76 C2orf81 C5 C6 CA3 CACHD1 CARD11 CARD6 CASTOR2 CBLN3 CC2D2B CCDC170 CCDC181 CCDC28A CCDC30 CCDC81 CCDC85B CCDC91 CCL16 CCND3 CCS CD151 CD40 CD5 CDC26 CDC42EP4 CDH4 CDH9 CDIN1 CDIPT CDK5R1 CDK5R2 CEACAM19 CETN2 CFAP210 CFI CHD3 CHD6 CHLSN CHMP4B CHN1 CHST12 CHST7 CLASP1 CLDN8 CLEC14A CLEC17A CLEC4F CNGB1 CNTNAP1 CNTNAP4 COL4A3 COLGALT2 COPS6 COX4I2 CPA6 CPNE4 CPNE8 CREB5 CRIPTO CRISP2 CRTC1 CSGALNACT1 CSRNP3 CTNNA2 CUTC CX3CR1 CXXC5 CYGB CYP20A1 CYP8B1 DACH2 DCX DEFB103B DEFB4A DEGS1 DET1 DHH DHRS9 DIO1 DIO2 DIPK1B DIPK2B DKK4 DLGAP1 DLX1 DMAP1 DMWD DNAH8 DNAI7 DNAJB2 DOCK11 DPEP3 DPYSL5 DRC2 DRC3 DSCAML1 DSTYK DTNB DTX1 DYNLRB1 DYNLT3 DYRK1B ECM2 EDNRA EDNRB EEPD1 EFEMP1 EFHB EHBP1 ELMO1 ELMOD3 ELN EPM2AIP1 ERBB4 ERCC1 ERG ERICH3 ERP27 EXOC3 EXOC7 FABP3 FAM120AOS FAM120C FAM151A FAM162B FAM20B FAM216B FAM234B FBRS FBXL12 FBXW7 FGD5 FGF14 FILIP1L FITM2 FKRP FLRT2 FMOD FREM2 FSIP1 FSTL5 FTO FUT1 FYN FZD4 FZD7 GAB2 GABRA4 GAS2 GASK1A GATM GC GCLC GDF11 GIPC3 GLDC GLYATL2 GNAS GNB5 GOLGA7B GPAT2 GPCPD1 GPR161 GPR179 GRAP GRIK4 GTF2H5 GTF3C1 GTSF1 GYPE H1-10 H2AC6 H4C8 HABP2 HECTD4 HEG1 HEXIM1 HEY2 HGD HHAT HIGD1B HIPK2 HOXD3 HOXD4 HOXD8 HSD17B14 HSPA12B HTR3A ICAM4 IDS IDUA IGFBP2 IL1A IL23R IL33R IL4R INPP4B IQSEC1 ISLR2 ITIH3 JADE1 JARID2 KCNH7 KCNIP1 KCNJ5 KCTD2 KEL KHDC1 KIAA0825 KIF19 KIF3C KLHDC7A KLHL14 KLHL5 KLK5 KLK8 KLK9 KPNA7 KRABD4 KREMEN1 KRT10 KRT40 KRT80 KSR1 L3MBTL1 LAMA5 LAMC1 LCA5 LENG1 LGSN LHX6 LIMD2 LIN52 LINGO3 LRMDA LRP1 LRP3 LRRC4B LRRC55 LRRIQ1 LRRN2 LRRTM2 LTN1 LY6G6D MAN1A1 MAN2C1 MANBAL MARCKS MB MBIP MCF2L2 MCFD2 MDP1 MED13L MED29 MEGF8 MERTK METTL22 MFGE8 MFNG MLH1 MMD MMRN2 MOSPD1 MOXD1 MPRIP MRTFB MSMP MTERF2 MTMR12 MYL6B MYO5A MYOZ3 MYT1 NAB2 NAT14 NBPF10 NDUFC2 NEDD4 NEDD9 NELL2 NFATC2 NFE2L1 NIBAN3 NKD1 NLGN4Y NLRP11 NPHP1 NRL NRSN2 NSUN7 NT5M NTN3 NUDT17 NUMA1 NUMBL OGDHL OMG OPRL1 ORAI2 OSTM1 OXR1 P2RX6 PABIR3 PACS1 PACSIN2 PAF1 PBX2 PCSK5 PCYT1B PDE6B PEA15 PEAR1 PEDS1-UBE2V1 PELI2 PEX39 PGBD4 PHACTR2 PHACTR4 PHF2 PHLDA1 PHOSPHO1 PI4K2A PLB1 PLD4 PLEKHA5 PLEKHB1 PLEKHH2 PLTP PLVAP PNMT POLR2J POLR2J2 POMC POU3F3 PPARGC1A PPP1R13B PPP1R1C PPT2 PRDM6 PREX2 PRG4 PRICKLE1 PRKCA PRKD3 PRND PRR29 PTCH1 PTGER2 PTGIR PTMS PTP4A3 PTPRD PXDC1 RAB11FIP2 RAB39B RAPGEF4 RARA RASGRF1 RASL10B RASSF9 RBM38 RBMS1 RCAN3 RELL1 RERE RFLNB RGCC RGL2 RGS7BP RHOBTB2 RHOBTB3 RIIAD1 RIMS2 RIPOR2 RNF10 RNF144B RNF146 RNF212 ROBO1 RPH3A RSPO3 RTL1 RTL8A SALL1 SAMD14 SAXO6 SCAND1 SCAND3 SCD5 SCGB1A1 SCN4A SCN9A SCPEP1 SDK1 SEC14L1 SEC31A SEMA3E SEPTIN4 SERPINA11 SERPINE2 SERPINF1 SERPINI1 SESN1 SH2D3C SH3RF3 SHISAL2A SHLD1 SHROOM2 SHROOM4 SIK2 SIX5 SKIC3 SLAIN1 SLC10A2 SLC13A5 SLC14A1 SLC23A2 SLC27A3 SLC35F5 SLC43A2 SLC47A1 SLC6A12 SLC6A2 SLCO4C1 SLFNL1 SLIT1 SMAP1 SMIM29 SNAPC5 SORBS3 SOX18 SPATA31G1 SPATA31H1 SPATC1L SPINK1 SPMIP4 SPRR2B SPSB1 SRL SRP14 SSBP3 SSTR2 ST18 STAB1 STARD8 STX1B SUSD3 SV2B SWI5 SYN2 SYNPR SYS1 SYTL2 TAB3 TBC1D13 TBC1D25 TBC1D9 TBX2 TBXA2R TCEAL9 TCF4 TCN1 TDRD1 TECPR1 TERF2IP TET1 TEX2 TFDP2 TFE3 TFPI2 TFPT TGFBR2 THRA THSD1 THSD7B TLE3 TMBIM4 TMEM130 TMEM163 TMEM175 TMEM185A TMEM200C TMEM204 TMEM98 TMPRSS9 TMSB4Y TNFRSF19 TNRC6B TNRC6C TOGARAM1 TPTE TRAK2 TRAPPC12 TRAPPC6A TRPA1 TRPC6 TRPM3 TSHZ2 TSNAXIP1 TSPAN10 TSPAN31 TSPAN32 TSPAN33 TSPAN9 TSSC4 TTC7A TTYH2 UBE2D4 UGT1A9 UNC5C UPK2 USHBP1 USP11 USP20 USP9Y UTY UVRAG VKORC1 VMA22 VTN WBP2NL WDFY2 WDPCP WIPF2 WNT10B WNT2B WWOX XCL1 XG XKR6 XKR7 ZBTB10 ZDHHC14 ZFHX3 ZFTA ZNF175 ZNF229 ZNF257 ZNF304 ZNF311 ZNF334 ZNF346 ZNF362 ZNF366 ZNF383 ZNF404 ZNF428 ZNF43 ZNF444 ZNF446 ZNF462 ZNF503 ZNF512B ZNF517 ZNF521 ZNF528 ZNF541 ZNF559 ZNF606 ZNF682 ZNF704 ZNF747 ZNF775 ZNF790 ZSCAN12 ZSCAN20 ZSWIM3

Column: 41598_2021_3027_MOESM14_ESM.xlsx-ClaudinLow_-_NormalTissue_UP-Unnamed_1
Caption: these TFs were confirmed by analyzing ChIP-seq data from the ChIP-Atlas database38 (Supplementary Table **S3**)  Supplementary Table S3
Genes (5): E2F6 EGR1 KLF5 MAZ TFDP1

Column: 41598_2021_3027_MOESM14_ESM.xlsx-ClaudinLow_-_NormalTissue_DOWN-Unnamed_1
Caption: these TFs were confirmed by analyzing ChIP-seq data from the ChIP-Atlas database38 (Supplementary Table **S3**)  Supplementary Table S3
Genes (5): HSP90B1 KLF10 KLF5 KLF6 SP1
